Paper: PMC10023777
Source: Rummagene, which extracts columns of genes from supplementary tables. Genes are given as human symbols even where the study used another organism, and not in the table's order.

Column: 10142_2023_1016_MOESM2_ESM.xlsx-MEGENA-node
Caption: PRKX was downregulated, resulting in an AUC of 0.814 when CFLAR minus PRKX (Fig. **2**)  Supplementary file2 (XLSX 2426 KB)
Genes (1565): PMFBP1, EPHB4, SF3A1, ELOA, GGA3, RPAP3, TCN1, HGF, H4C3, HUS1B, PSIP1, CLDN19, YES1, LRRC8B, DPP6, CENPK, GAPVD1, ZFTRAF1, AQP6, PTTG2, BKGD, TAS2R10, PCDH9, COX6C, ZNF346, TWF1, RFLNA, USP5, H2AC21, FPR1, L1CAM, HNRNPA1, RBBP4, RASSF4, AKAP17A, MT1HL1, TMEM43, F10, TAS2R40, OTOR, IPCEF1, OBSL1, GNLY, STARD9, UBE2J1, CGGBP1, DNMT1, DDOST, POP4, MBD3L2, PRMT2IP, MEMO1, NDUFS6, CPS1, GRM1, RHOT1, RPAP2, ATP5MC2, SPC25, SLC35A5, PPA2, TYW3, RNF113B, RELL2, SYNRG, CRAMP1, FBXW5, OR1C1, NOP58, SOCS2, YIPF4, CERKL, GRB2, HMGA2, SETMAR, PSMB10, TIPIN, CAPZA2, ZNF529, CCL2, CDADC1, CLTB, ZNF445, SURF1, RALY, SFI1, GSTK1, PDHX, METTL5, DNAJC8, GAPDHS, STAP2, CRYGD, DPM1, MED15, ACSM3, LDLRAP1, CCNDBP1, STRA8, SUPT6H, PSD3, PRMT2, PITHD1, CHCHD1, LY6K, PPBP, DCBLD2, AHCY, RSRC2, TFEC, GPATCH8, KCNJ15, SLC15A4, MSRB1, ATP6AP1, BTG3, NCF1, SRBD1, UQCRC2, PRPF40A, PAQR7, XRN2, DCPH1, SORT1, NEDD8, ZKSCAN2, SLC26A6, ABHD5, STRADB, RYR2, EFHB, FUZ, ASPM, FLOT1, MUS81, ZDHHC2, MAGEE1, HAMP, PIH1D1, NAPEPLD, DEK, UCHL5, CRYBA4, TDG, ENOX1, NDUFB8, CKAP4, PUM2, TRIM58, IARS2, ADAMTS18, CD55, ITFG2, ZSCAN26, SMAD4, FLNC, ADPRS, PUF60, FBXO39, DAG1, GDF15, PRR16, TADA3, DDX49, TOPBP1, BAZ2B, CALCOCO1, TBATA, NTMT1, CDCA2, NDUFB4, HEMGN, SHISAL1, LMO2, CCNQ, GRIPAP1, NPEPL1, MME, TOMM7, H4C13, XG, C17orf75, ZMYND11, HMGCLL1, NAA25, MRPS22, SLCO3A1, CD1B, CRKL, ELAC2, DENND4A, SF3B2, TMEM87A, RPS19, C1orf122, NTNG2, LPAR6, PBX4, ZDHHC7, FMNL2, UTP20, LARP4B, PARP8, NADK2, GNGT1, HERC5, TEX9, FRMD6, LARP6, CREG1, CFL2, ABRA, PPP4R3B, PLTP, HADHB, RNF111, STX16, FERMT2, KLHL13, H3C4, SLC35G1, MKI67, GPR22, COPS7B, ANAPC5, ZFPM1, SLCO5A1, UBB, ZNF175, PHYHIPL, PPFIA3, UBLCP1, PIAS3, CAPZB, SEPHS1, UXT, FOXA1, KCTD7, DMC1, CD46, CAPN1, CA8, SCO1, TRIM26, GPS1, TM2D1, PSMA7, RSBN1L, CDC37L1, RAE1, EDN3, SLC25A39, MMP13, ADAMTS13, EGLN2, MGAT2, HDAC10, H2BC12L, C1S, PRKAA1, ANAPC16, ZBTB22, ANAPC11, RGS14, ACR, EIF3CL, PLAC8, LRFN3, MBD3, RPL27A, SLTM, CAPN2, PSORS1C2, KLK11, FKBP5, THOC6, INTS13, ARG2, BLOC1S1, SLC6A17, ATP6V0E2, USP43, R3HDM4, NEURL2, LACC1, PNRC2, RNF5, HTR1B, EXOSC4, TFPI2, PSD4, APOBR, ST7, SRPX, CCT6A, FYTTD1, NOL3, TAS2R9, DKK3, COA4, PTGES2, KCTD13, SRP9, RUNX1T1, HSPA1B, SSB, ARMCX2, RPLP0, PRCP, NDUFB2, GALE, ADAD2, IL4R, PPFIBP1, ACKR3, IRS4, SCN2A, CPOX, ATG5, DPP4, ADO, NCAM2, YWHAH, CHURC1, PLEKHO2, UPF1, MAPK11, NRSN2, CEBPB, MITD1, SAMD10, PHF20L1, SPOUT1, PTTG1IP, ATP5MG, PAK2, MSRA, CSN1S1, TBC1D8, HCLS1, GABRA4, MAST2, BTK, ZNF536, RNF170, DNAJC15, MTAP, RAB11FIP1, MCCC2, PLCG1, RXRG, ZNF488, PC, RDX, HAUS6, JADE3, ZNF263, TMEM160, RWDD3, SHROOM1, PRB1, CCL25, CD99, COQ6, TADA1, FBF1, GTF2IRD2B, TNK1, LMAN2, PPP1R12C, CHD4, DDX24, TMEM147, CYSTM1, CUL4A, GDI1, RABAC1, ARHGEF12, TGFB1I1, TMED10, ITCH, MAP3K11, STK25, ATP6V1F, CYP2R1, MRPL11, LETMD1, STOM, ISM2, CBL, HEXD, HMCN1, BANP, TRIM25, USP15, CDCA7, GTF3C2, ASIC3, MAPKAPK2, CYP2F1, MDFIC, SCRN2, MYLIP, PRKCD, NUP62CL, FNBP4, INTS2, MAP1LC3B, BARX2, IFIH1, PPIL1, CSRP2, CWC15, QPRT, MAN2B1, PRRT1, UTP3, ATXN1, GBE1, H3C6, GTF2A1L, TRIR, SLC17A9, DUSP22, ATP5IF1, AQP7, DFFA, HR, FAM174C, RBSN, DIS3, STAG2, MAL, SPAG9, KCNU1, PPP1R14B, COL11A1, NFKBIL1, PDRG1, STXBP3, ITK, MDH2, ERMN, ENPP7, GRK6, CMTM4, ZNF33A, NDRG3, SEPTIN7, FBXL12, EIF2B1, GNAI2, TMEM161B, FAM43A, ITGB1BP2, BAG3, JAK1, GMFB, GNPNAT1, PRPF19, DHRS7B, PSMD6, DONSON, RIOK2, NDC1, NADK, MRPL33, CLEC4D, EPPK1, GIMAP1, ZBTB47, KAT2A, PDCL3, RABGEF1, SLC9A7, UBTF, XTBD1, KHDC4, RUFY1, CCDC74B, SPTLC2, LDLRAD4, HIKESHI, KCNN1, ACTN1, PTGR1, MRGPRX2, MUC3B, CYB5R4, DCLRE1A, KYAT3, LAGE3, DNASE1L1, ABCG5, RPS28, COP1, MRFAP1L1, DGLUCY, CDH10, EIF3E, ADAMTS4, SLC5A8, PICALM, APLNR, DYNC2I2, SPATS1, HVCN1, NLRP1, CACNG4, KLRF1, KARS1, IL18R1, KRT36, HEPH, DCTN4, NUB1, MRM2, TCEA1, SKIC8, CCT2, RPL5, MAN1A2, CAPRIN1, SRSF1, GJD4, PPIAL4A, RPL3, GZMK, PPME1, BLNK, ONECUT1, VBP1, FHAD1, LSM12, EDC4, MSL3, YIPF3, HELLS, MAP3K7, COLEC12, CDK5RAP1, MADCAM1, JAK3, ZNF548, OSBPL6, SLC35A1, PAH, PRIM2, IL6R, C9orf40, EIF3G, ARL6IP6, MTRF1, MYO1A, LDAH, BUB3, WNT10B, PDE7A, HGS, ARFGEF1, SNAPIN, SHC1, PRC1, LYPD3, UBE2G2, IL12A, ADAM10, SLC15A3, HERPUD1, CD58, FXYD2, TULP4, SLC25A5, DOCK1, TRAFD1, GLT1D1, SDF2, ATP5F1D, CD101, MOB1A, PSMC2, TEKT1, GPX3, ERH, DEGS2, MAGEF1, AGTPBP1, CDC40, ACLY, SPATA13, UBE2H, FANCD2OS, ECEL1, SGTA, ZNF438, KIF2B, RPP40, RPL39, CEP76, PEG10, CCDC88B, KRT18, SRSF8, NKTR, SRRM1, KLHL34, COPS4, CPVL, KRT1, ABCC11, NSA2, RIMKLB, CCR2, RBBP7, POU5F2, TIMM8B, RALGAPB, CAMK2G, ZNF621, YIF1A, FOXK1, MATN3, POU2AF1, STAT1, MGAT5B, GPR161, RAB1A, EXOC8, CAPZA1, LIMS2, PMF1, CARM1, SEC23B, ZBTB33, RPS14, ARPC5, THUMPD2, WDHD1, DRG1, STX4, MOAP1, SLC22A12, SACM1L, NOSIP, PITX3, GRIN2C, NAV1, NOP53, MIEN1, GSTP1, MMP8, DMAP1, SI, GHRH, AMY2B, TMEM63B, POLR2G, SHD, RGN, PAPSS2, FECH, IAH1, RPS13, UPK1A, NUMB, RASAL2, SNAP23, PRKAR1A, BYSL, PRKD2, CNRIP1, ADAT2, SLC39A3, INSIG2, IGSF10, RAB9A, CADPS2, HSPA13, SDCBP, SLC9D1, FXYD5, KIF1A, EIF3A, CD276, SAP30BP, MAD2L1BP, CYCS, TIMM10, KCND3, HSPB1, MAP4K4, KAT6A, LITAF, SRP54, SNAP29, ATG101, USP1, IFIT3, SIGIRR, CERK, SNCA, ZNF444, METTL18, TMEM33, CNN2, SLC13A3, AMOTL2, ACSL1, RASSF9, SACS, CCT8, FOXJ3, LST1, OR2W3, ACYP1, CIAO2B, HYPK, QTRT2, F13A1, LSM5, PPP3R1, STAT4, FASTKD5, CDH2, ZMYM2, ECM1, DPYSL3, LHCGR, TNMD, CD247, SCARA5, UBE2Q2, TFDP2, TPD52L1, DCAF5, ZCRB1, RBM24, UBE2V2, ABHD17A, MOGS, MYG1, GSS, ANKS1B, DOCK10, DHX15, ALAS2, YBX3, ALDH3A2, ANGPT2, IFI27, DMXL2, COG1, MKKS, KCNIP3, ZNF134, DAPK2, CHST3, TLX3, MYO3B, GSTO1, DUS4L, OR2AG2, CLDN17, FAM217A, RPL12, MAP3K8, HNRNPDL, ZNF367, ZNF580, PKN1, CDKL2, MEST, MFAP3L, LSM10, VMA12, KLRB1, GLIS2, HNRNPK, HDGF, NISCH, MRPL53, FBXL3, SH3BP2, GCSAML, KRT86, TMEM259, RAD54L, RPL37A, TAPBP, HOXA5, SF3B1, CNOT2, DIPK1C, MRPL19, COL19A1, TBL1XR1, GALNT9, SFT2D3, NEDD4L, NOL4L, NAP1L1, DGKH, PSME3, MED7, LRP4, RNF20, HAPLN1, ADGRG7, STAC, SUCLA2, SNX27, FGFR2, KDM5C, RPS19BP1, ZNHIT1, BTN2A1, MFSD12, MACROH2A1, TSPAN14, CFAP57, SARAF, PSMA8, NUP107, ADCY1, SLC25A33, NDUFA2, EAF2, MED27, PIK3R1, RNF138, CFAP68, GADD45A, RPL18A, MTMR3, C8orf76, LPXN, EGR4, PYCR1, VKORC1, RSPO3, TXNL4A, PTH2R, TFB2M, SULF1, DGKG, HLA-A, PFKFB4, MTMR11, COL4A1, CAMSAP3, HNRNPF, BTBD10, SRPK2, SEMA4C, SDHD, NKIRAS2, ZNF383, HTR3E, PDZK1IP1, OLIG2, PRELID1, RNF121, SIPA1L1, TIMP2, CCPG1, UGP2, GEMIN8, AGL, CDK14, ANKRD22, USP9X, AIMP2, PPCS, JAK2, EGFL7, LAIR2, GON7, RPS6KA1, LAMA4, USO1, SDHAF3, CDIPT, ZDHHC14, NIFK, SEC24C, RPS3, PLEKHG4B, STK4, OTULINL, IRF7, CLSTN3, TBL2, ATP6V1C2, RSRP1, GPR137B, DACH1, ARHGAP8, ANXA10, RABGAP1, RPS27L, RGL2, NCAN, DLGAP3, CUTA, OSTM1, EPHB2, PHF3, FZD8, UPP1, PIP4K2A, VRK1, TAF9B, MFSD1, ARSA, AIF1L, SRSF4, LRRC47, PMEPA1, ZNF624, SET, RPS6KC1, P4HA2, TSGA10IP, LPIN3, MINPP1, POLB, GZF1, FASTK, UBQLN2, SIGMAR1, WDR90, TYMS, CDC34, RBMX2, RPS6KA5, B4GALT4, GJE1, TAF6, MOGAT2, UTP14A, DGUOK, KCNK17, ALDOA, DMBX1, GCA, CALML6, UBALD2, CRHBP, FGFBP2, PTPRZ1, PEX13, PRELP, IMPA2, LRCH4, RBM33, BZW1, ISG20L2, NDUFB1, ZNF672, ALOX5, PSMA2, EDF1, UGT2A3, PLAT, SUN2, MTTP, ALOX5AP, STX11, TET2, C5AR2, FAM53A, G0S2, FANCL, CHP2, RAB21, TCF7, COX14, QTMAN, TBC1D9B, MOV10, NUDT13, ETS2, ESS2, GPR148, EPB42, RGS18, RPL13A, DDX23, GRHPR, RPL22L1, ZNF211, LRFN1, GLI3, KRTAP4-8, VPS53, VAMP3, PDE9A, ZC3H15, SP4, PRPF6, OR5D13, TMEM222, MRPL34, PLPP3, B4GALT1, SELENOS, DRC9, UIMC1, KCND2, SNRPG, ARHGAP4, DNALI1, TOR1AIP1, SPART, SMNDC1, DPM2, KTN1, SPANXA1, TEAD4, FHIP2B, SREK1, PRNP, ZNF217, CHERP, FLT3LG, OAS3, SUOX, HILPDA, ZNF296, TNFRSF11B, SGCE, BAP1, TIMM50, FREM2, GPR61, ENOPH1, RBIS, CKLF, PPP1R8, SDR9C7, CEACAM19, SCAMP4, CARD6, SNRPD1, KLC3, FPGT, GPR84, PDPN, UBIAD1, ZNF583, SCUBE1, KCNT1, TIE1, EPB41L1, CAB39, NDUFA13, CFAP20DC, RORC, MRPL40, FBXL6, HLA-E, DNAJB6, DEFA4, E2F7, TNFRSF10B, OSBPL11, GOLGA7, EIF2B2, P2RY4, CMAS, EIF3H, IRF4, CCAR1, KNL1, TNFRSF10A, NDUFAF1, PRKCSH, RPL39L, NIPBL, TMEM167A, BLK, TWF2, TRB, COPE, PNPLA8, SDHC, DELE1, USP21, SFMBT2, CST3, ARHGAP30, CDC42BPB, FBL, LUC7L3, TFAP2B, SERPINA6, SPCS1, DTL, UNC13D, PEF1, TRIM43, PLAAT4, CHM, ORAI3, TOR4A, PSMG1, BCKDK, GINS1, SNRNP70, PNN, GSPT1, PRKX, DENND11, FUCA2, PPP3CC, CTSG, SBF2, PBK, LIF, NUDT12, HACL2, KLF9, ARHGEF15, RPS2, PIGL, CMBL, CYB5B, CYP51A1, CAPN5, KCNJ11, NOL8, GRPR, RNF34, TMED7, CHST15, THOC2, LMO7, ACAD11, VCX3B, WNT9A, PSMA4, PCDH7, RBM34, ZSWIM4, CSK, PXMP2, SCFD1, PDCD10, MLANA, EFCAB14, WDR33, VSTM4, MTHFD1, RNF10, PLS3, PMPCB, PSMB6, TLR9, ORAI2, ATP5PB, OGFOD1, SKAP1, C16orf82, IRAK3, FABP1, VPS11, MCEE, EXOC6, HOXB3, FIP1L1, DFFB, GTPBP8, EHBP1, GOLGB1, NFYB, PSMD4, GBA2, EEF1A1, ACTR1A, UBE4A, SIRT6, PRF1, DBP, ZFP69B, CD37, CEP170, TTLL10, TIAM1, LUM, ACP5, ACTL7B, SYNE4, IL13RA1, ASAP3, PRR14, PINX1, FUS, DCK, ARF4, TSPO, AGRN, ANKFY1, NECAP2, CNEP1R1, HMGN3, RRP8, NPY2R, TRAP1, PCDH1, POLE4, APOB, TPM3, BCL2, MPLKIP, FZD7, ATG3, ERMP1, CDCP1, AKR7A2, CASP2, ARL11, AKR1A1, DGKQ, FAM177A1, PPP1R3B, ANKS1A, KCNK16, TSSK3, GFI1B, ZACN, DOK3, LIFR, CILP2, LMBRD1, PARP9, GPC1, LMNB1, PLK1, ZNF236, ULK3, ARIH2, TRIT1, TEDC2, RASGRP1, TCEAL8, GAPDH, C1orf52, XRCC4, MMP7, ZFYVE16, RPL18, TLN1, UTP11, FGA, SAP18, APP, ZCCHC7, RUMY4, CORO1A, KCTD17, SLC9B2, DNAJC21, MIF, OAS2, SPOCK1, ATR, DAGLB, ZNF664, KDM3B, TMEM243, CNN1, MRTO4, SLC20A2, CDC42BPA, RTF2, PPP2R5C, TNFRSF10C, CARTPT, GNPTG, CNGB1, CCDC82, ZNF688, CNIH4, ESR1, PGM3, PORCN, KRTAP5-9, INTS12, GNG5, GDI2, PTPN13, PTPRC, POFUT4, KDM3A, PCSK1, OR7C2, IRF2BP2, GSX1, HSPD1, COX6B1, CTDSPL2, CDRT4, NUS1, COL11A2, TMEM208, GIMAP6, WSB1, CD81, ROR1, HIBCH, NAIP, NIF3L1, FUNDC2, PIK3CB, DDAH2, SMPDL3A, DNTT, ARNT2, OR4D1, CEP55, P2RY14, ADAMTS5, SMG9, PPTC7, RALB, SMYD2, CALB2, ASB11, WIZ, MICOS13, NBR1, POC1B, CFAP52, NPDC1, RPL23, RIC3, SIGLEC9, H2AC17, DHX38, SUPT16H, PGBD4, GLUD1, BCL10, TUBG1, BCAP31, OCRL, CCNB2, CD300LB, PGS1, UAP1, ZSCAN32, GPR183, GTF2F1, CREBBP, MUC12, SNX17, PIM3, KDM4B, SIGLEC7, SNAI1, ME3, TMEM132B, TUBA1C, UBP1, NEK2, SIT1, UBE2A, DPY19L3, TRAF5, MRPL28, TRIOBP, RPL4, KIF14, RAB11FIP3, ATAD1, PRRC2B, OR4F3, OGA, ATP1B2, ILK, SHMT2, GPR35, SSR4, FANCF, NACC1, XRCC6, FLCN, NKX2-5, LARS1, MMS19, ARHGEF2, OR52M1, ZNF569, CASP8, RAN, RAB35, BPIFA1, THOC5, PI4K2B, EFNA1, SCARA3, COX8A, GMFG, MRPL3, MMADHC, MRPL54, SPO11, MTSS2, STX3, SRSF3, PFN2, PTMA, SMURF1, TPGS1, PDCD6, RCC2, SOHLH2, SNX7, DBF4, STK17A, CCDC90B, CLPX, ATP6V0E1, ELOVL5, WDFY3, KIF3B, MRPL58, SOX3, RB1CC1, ACSL4, MAP3K9, CRACR2A, AQP9, PPP1CC, RGS19, CENPE, ZNF428, EIF2A, CCDC25, SUMO3, MAP3K14, MAML3, LRRN4, IFNG, S100A16, AKR1B1, CFLAR, TNFAIP2, RNF7, UNC50, CCZ1B, PPP1CA, SPANXB1, MAP3K1, NPTX1, NEK7, EML1, DHX9, IL22, SNRPA, APMAP, GNL3L, CDCA8, POLG, SPR, NBPF14, COX7A2, APRT, PI4K2A, FGFR1OP2, NMU, SAMSN1, USP54, KIDINS220, CMPK1, OIT3, TTC31, ALG2, GTF2B, UNC13B, EXOSC3, SLC7A13, IRX3, TSPAN8, SOX6, PRDX3, OR8U3, RPL35, ZNF441, SPANXD, VEGFC, PCM1, MPO, PSMA6, MTIF3, SYT4, PGD, RTN4RL2, ADK, SEPTIN10, ADSL, KCNN2, THAP12, TUT7, FBXO24, SLC4A1, CCM2, WDR81, RAD17, AGT, IFI30, NPFFR1, GFPT2, TNFRSF6B, AKAP8L, TBX2, H4C5, PKMYT1, PHF11, CTDSPL, DCN, NXF1, KLF13, ITPK1, HBEGF, MINDY3, ABHD1, JMJD4, XPA, RNH1, SELENOT, DSPP, SERINC3, FAHD2B, ATAD3A, ZRANB2, ZBED5, DRC10, ITGA3, RIPK4, ANKHD1, HSPB7, CCDC42, EPCAM, CCL11, ECHDC3, TBX19, PSME1, SRF, PPIL4, CGB7, TM4SF18, PEX2, NELFB, CRYBG2, SH3BGRL2, BPTF, LY86, RTCA, SMC3, DENR, EIF5, CNPPD1, CYP2S1, METRNL

Column: 10142_2023_1016_MOESM2_ESM.xlsx-SVM-RFE-FeatureName
Caption: PRKX was downregulated, resulting in an AUC of 0.814 when CFLAR minus PRKX (Fig. **2**)  Supplementary file2 (XLSX 2426 KB)
Genes (880): SCFD1, LETMD1, NEDD8, RBIS, PRKX, GRIPAP1, PTPN13, CEBPB, NUDT13, RPL35, GCA, APP, NDUFB2, PPP1R14B, SPCS1, DAGLB, SLC35A1, SNAP23, LRFN1, OR4D1, SRSF4, ACAD11, IL13RA1, LARS1, AKAP17A, CD46, TBATA, ZNF263, CLDN19, FYTTD1, TADA1, ADAMTS5, PSIP1, KAT2A, NPY2R, TIMM10, SKAP1, NFKBIL1, GSTO1, DNMT1, BLNK, PRKD2, CREBBP, RPL12, NCAM2, CNOT2, EPHB2, GNG5, PKN1, FOXJ3, FMNL2, ADPRS, GINS1, EDF1, HTR1B, EIF3H, MUC3B, FUCA2, UPK1A, BPTF, PPP1CC, MTSS2, NPFFR1, CSK, CNPPD1, NOP53, TAF6, TFDP2, SSR4, TYW3, ARHGAP30, ORAI3, TRB, PINX1, ABHD1, MRPL3, PPP3R1, MEMO1, PRMT2IP, NUS1, NUP62CL, NDUFB4, PPFIBP1, TIMM50, VAMP3, CNGB1, EXOSC3, YIF1A, SLC22A12, ZNF672, GMFG, SSB, MOGAT2, CALML6, RPL27A, CST3, DENND11, PNPLA8, CDIPT, SLC15A3, EFCAB14, ZFTRAF1, SPATS1, RPS19, SETMAR, COX6B1, RPL37A, DHRS7B, HYPK, PDCD6, RPS14, UBE2H, RPL22L1, CPVL, UPF1, TPM3, RPL23, BAP1, MSRB1, PUF60, CCDC42, RGS14, POLR2G, CWC15, PIP4K2A, ZFPM1, IRF4, CRKL, PLAT, CDCA2, FAM53A, KCNK17, PSMB6, KAT6A, EPB42, BCAP31, PYCR1, SRSF1, RGL2, DDX23, TMEM167A, GAPVD1, GNPTG, HEXD, OTOR, ZSCAN26, CA8, AMY2B, ERMN, ARSA, TAF9B, FBF1, CAMK2G, TMEM208, MRPL28, FAHD2B, SIPA1L1, USP54, LIMS2, PTTG1IP, PKMYT1, METRNL, TCN1, MAPK11, CCNQ, FUNDC2, APLNR, TWF1, EHBP1, RPS28, SDHD, SACM1L, DDOST, PSME3, SOX6, DELE1, PEX2, CCT6A, RGN, ELAC2, POLG, COLEC12, F10, PRF1, PPP4R3B, RELL2, CD300LB, STAT1, OGA, SHISAL1, DAG1, PDRG1, ITFG2, RPS19BP1, TRIM58, CCNB2, GFPT2, SLC4A1, SCARA3, UIMC1, RPL18, SOCS2, STRA8, CCDC25, TMEM147, PSMA4, PTGR1, CAPN2, THAP12, CHST15, ARNT2, OSBPL6, CDC34, EEF1A1, MRPL11, UNC50, SUPT6H, MTMR11, ALDH3A2, FNBP4, ZNF445, ATP5IF1, TNFRSF10B, MACROH2A1, SEMA4C, SDR9C7, FAM174C, MCEE, ACTN1, SMAD4, JADE3, DNTT, IRX3, CCT2, IFI27, KRT18, TMEM161B, DNAJC8, BCL10, USP5, EDN3, TIMM8B, PXMP2, SNCA, HIKESHI, DFFB, ZNF383, RPL3, NSA2, TADA3, PSD4, PRNP, PIH1D1, RPS3, BLK, LPIN3, CFLAR, ENOPH1, SRSF8, AGRN, BCL2, ZSWIM4, GALE, RNH1, PUM2, MRPL34, RPS13, SPATA13, GNPNAT1, ERH, SIGLEC7, MRPL58, APMAP, GPC1, RPS2, LACC1, UQCRC2, STAP2, ANAPC16, ZNF217, FBXL6, CACNG4, DDX24, TBC1D9B, COPS4, SPO11, PHYHIPL, SUPT16H, ARHGEF2, FLCN, GOLGA7, BKGD, CCM2, SLC6A17, H4C13, SCARA5, SUCLA2, HSPA1B, CCDC82, EFHB, CAPZA2, TBX19, PSORS1C2, UBALD2, PGBD4, MMS19, KCNN1, SFMBT2, VBP1, RRP8, USO1, ARHGAP4, RPL13A, NAP1L1, COG1, FLT3LG, DOCK1, PDE7A, NDUFA13, CAPRIN1, ATP5MG, SLC35A5, RAN, MME, TDG, CAMSAP3, ERMP1, THOC2, SUMO3, RBM24, COX6C, DAPK2, BANP, TMEM259, KRT1, NECAP2, PNRC2, CHERP, UBE2A, ECM1, NAIP, SH3BP2, NDUFAF1, GSTK1, OR52M1, CPOX, MBD3L2, NIF3L1, PCDH7, PRELID1, RNF20, TAPBP, SBF2, OR8U3, DPYSL3, ANKHD1, SNRPA, PTMA, YBX3, ONECUT1, UTP14A, DOCK10, MRPL53, SF3B1, FASTKD5, PARP8, OSBPL11, DPM2, FANCD2OS, PFKFB4, PTGES2, PPP1R12C, ACSL1, KLRF1, DHX15, UBE2Q2, TLX3, TRAP1, HNRNPF, NOP58, FLNC, RPS6KC1, SDHC, NACC1, RASSF4, CUL4A, PARP9, UBLCP1, DUSP22, KDM4B, MUS81, TNMD, NDUFB1, ADSL, NUB1, NELFB, GTF2F1, MAP3K1, HADHB, RB1CC1, USP21, CD247, INTS13, COX7A2, UTP11, KLC3, CCL2, GPR22, RPL39, TIAM1, POFUT4, LRRC47, USP1, PMFBP1, TUBG1, CHP2, DPP4, CDC42BPB, SULF1, LDLRAP1, MTTP, MIF, PDZK1IP1, PGD, NISCH, LY86, KHDC4, SP4, RXRG, RAE1, SAMSN1, TOMM7, APRT, FUZ, DRC9, TBL2, MRPL54, FBXO39, PTPRZ1, E2F7, PRIM2, NOSIP, ESS2, OSTM1, LIFR, HEMGN, SERPINA6, PMPCB, GAPDHS, CD37, UBIAD1, HOXA5, PC, PEF1, MAP3K14, ATR, AIMP2, GEMIN8, STOM, SKIC8, BAZ2B, ZNF624, HERPUD1, MAGEF1, ATP6V0E2, PSMA2, PRR14, C1orf52, SEC24C, ATP5MC2, HSPB7, TIPIN, NDRG3, DGKH, PDPN, WSB1, MIEN1, GIMAP6, IRF2BP2, WDFY3, EGFL7, LPXN, TMEM222, SPAG9, NDUFA2, FBXL12, ZBED5, SRSF3, PIM3, FXYD5, C8orf76, BTN2A1, UBE2G2, TPGS1, C16orf82, UBE4A, ABHD17A, ARHGAP8, SPART, IL18R1, POLE4, NAV1, RWDD3, CDRT4, AKR1B1, HAMP, NXF1, RIOK2, SF3A1, RNF170, PLK1, RBM33, ISG20L2, MSL3, POP4, STAT4, KCTD13, CLPX, NADK, HGF, RPS6KA1, CD1B, ATP6V1F, ADO, SORT1, POU2AF1, PIK3R1, SAMD10, PRKCSH, CFL2, UBB, CYB5B, JMJD4, ZNF536, ORAI2, DEGS2, SNAPIN, RDX, G0S2, CUTA, GSPT1, MAN2B1, CALCOCO1, ZFP69B, EIF2B1, UBP1, MAL, COX14, RSRP1, ZCCHC7, RPAP3, LAMA4, RPS6KA5, PRKAA1, PRRC2B, CDC40, VRK1, TRAF5, PTH2R, LSM10, SRRM1, WDR33, NDC1, EXOSC4, EIF2B2, GRHPR, ANAPC5, RPL4, PITHD1, LAGE3, ZNF583, ALAS2, IGSF10, ZDHHC7, TTC31, NLRP1, RSBN1L, CGB7, EIF3G, KCND3, DMC1, IFIT3, SAP18, PRPF6, CSN1S1, HNRNPA1, CERK, FBXW5, CDCA8, XPA, GJD4, ZNF569, UXT, IFIH1, PAPSS2, FOXK1, MOV10, TRAFD1, TMEM160, DNAJC15, SNRPG, DGLUCY, PSMD4, TAS2R9, GPS1, RBM34, ARG2, CCT8, TLR9, SLC25A39, GPX3, RPLP0, PLAAT4, SMYD2, TMEM87A, SREK1, APOBR, APOB, RPL5, PIK3CB, TRIM43, LMO7, BTG3, MBD3, CIAO2B, ATP5PB, NIFK, UBE2J1, PSD3, ZCRB1, ARHGEF15, ITGA3, AKR1A1, CCDC74B, SURF1, H4C3, PTPRC, LMO2, CHST3, TCF7, EGLN2, ACYP1, KCNIP3, SLCO5A1, SPR, PPME1, TXNL4A, SYNRG, GGA3, LPAR6, LSM5, EML1, ETS2, MAPKAPK2, WDR81, POLB, SLCO3A1, OLIG2, TRIR, MRPL40, RUNX1T1, PITX3, DNAJC21, MPLKIP, MYLIP, RAB9A, GON7, CLSTN3, NOL8, MRM2, GPR183, FBL, CORO1A, PRRT1, DACH1, FECH, ANKRD22, KCNU1, MRPL33, CNEP1R1, KIF1A, TRIM26, PIAS3, DPY19L3, NTMT1, MAP3K7, EFNA1, TMED10, NOL4L, SMPDL3A, KCNK16, FANCF, NAA25, LDLRAD4, CAPN5, CHURC1, KARS1, PTTG2, CEP170, GTF2B, C17orf75, GNAI2, TMEM132B, SHD, SLC15A4, CHCHD1, RAD17, CCZ1B, STK4, NKX2-5, SIGIRR, PDCL3, CDK5RAP1, PPCS, SNRNP70, NKTR, NCF1, SCO1, NDUFB8, UTP3, NDUFS6, SUOX, RPL39L, SLC9B2, TGFB1I1, TEAD4, GPR148, AKR7A2, PFN2, RBMX2, ACP5, CFAP20DC, GOLGB1, METTL5, PPP1R3B, CYP2S1, PPIAL4A, ATP5F1D, GTPBP8, TNFAIP2, VMA12, CD81, SNX27, PPP3CC, ELOA, ZDHHC2, THUMPD2, COQ6, OGFOD1, RALB, KRTAP5-9, MDH2, PRKCD, CCPG1, FGFBP2, EIF3CL, ITK, ZRANB2, TEKT1, C1S, HMGN3, ZNF346, CD101, EIF5, RNF10, OCRL, FKBP5, CKAP4, TFEC, MRPS22, CYP2R1, PPP1R8, LRRN4, MDFIC, GPR84, SEPHS1, RALGAPB, THOC6, SELENOS, TNFRSF10A, STRADB, KLF9, C1orf122, FHIP2B, COA4, MFAP3L, PRPF40A, ZMYM2, RAB11FIP1, ZNF438, TRIOBP, MAP3K11, ARHGEF12, RTF2, AHCY, SLTM, TSPAN8, COPS7B, IRAK3, CYCS, MGAT2, PRC1, MED15, ENOX1, PICALM, IRF7, SCAMP4, MINDY3, PSMB10, CD99, SET, SNAI1, ADK, IAH1, TFB2M, STX4, KLRB1, AGT, CALB2, MOAP1, GSTP1, RPL18A, SPC25, CCL25, CMPK1, JAK1, RASGRP1, TBL1XR1, OR2W3, KLHL13, PPP1CA, MLANA, CDH10, WDR90, KLK11, GADD45A, SLC9D1, TOR4A, ACR, NTNG2, DYNC2I2, ATG3, COX8A, ULK3, ABCG5, ARIH2, MAGEE1, MITD1, ARF4, IFI30, ADGRG7, ZNHIT1, MTIF3, SLC5A8, PDE9A, SLC25A5, VEGFC, ANAPC11, TIE1, PSME1, ITPK1, KCND2, VKORC1, LSM12, DRG1, SGTA, EIF2A, TMEM243, HMGCLL1, LRFN3, RBBP4, DGUOK, KLF13, ZNF296, DSPP, CCDC88B, DCN, NPDC1, ALDOA, LIF

Column: 10142_2023_1016_MOESM2_ESM.xlsx-Lasso-Unnamed_0
Caption: PRKX was downregulated, resulting in an AUC of 0.814 when CFLAR minus PRKX (Fig. **2**)  Supplementary file2 (XLSX 2426 KB)
Genes (54): TEAD4, ZNF583, MAP3K1, RASSF4, KLRF1, TMEM147, AHCY, CFLAR, ENOX1, RPS6KA1, ARHGEF2, RNF170, ERMP1, KLRB1, FUNDC2, AKR1A1, BCL10, ZNF217, CCL2, TTC31, ZFP69B, CHURC1, PRRC2B, IRX3, NDUFAF1, PRKX, SAMD10, TBL2, MRPL58, APRT, ZCCHC7, DFFB, DAGLB, BCAP31, ANAPC5, RNH1, CKAP4, SDR9C7, EIF2B2, TFDP2, LDLRAD4, SLCO5A1, NTMT1, DNTT, KLF9, APP, NUP62CL, KAT2A, MFAP3L, SCO1, CST3, CDK5RAP1, AGRN, RNF10

Column: 10142_2023_1016_MOESM2_ESM.xlsx-RF-RPL18
Caption: PRKX was downregulated, resulting in an AUC of 0.814 when CFLAR minus PRKX (Fig. **2**)  Supplementary file2 (XLSX 2426 KB)
Genes (20): MRPL58, HSPA1B, PSMB10, RPS14, AKR1A1, PPP1R3B, TNFAIP2, EIF2B2, PRKX, RPS28, MRPL40, RASSF4, TOR4A, RNH1, PLAAT4, DFFB, POLB, UBE2H, FXYD5, CFLAR

Column: 10142_2023_1016_MOESM2_ESM.xlsx-AUC-ID
Caption: PRKX was downregulated, resulting in an AUC of 0.814 when CFLAR minus PRKX (Fig. **2**)  Supplementary file2 (XLSX 2426 KB)
Genes (7): RNH1, RASSF4, PRKX, AKR1A1, DFFB, EIF2B2, CFLAR
